Paper: PMC9392771 (part 1 of 2)
Gene lists read by software from the paper's tables and supplementary files (Rummagene). Names were converted to human gene symbols, whatever the organism studied; row order is not kept.

Column: 42003_2022_3796_MOESM8_ESM.xlsx-Supplementary_Data_5A-Unnamed_1
Caption: in at least one of the 11 cancers types that we analysed (Supplementary Data **5a**)  Supplementary Data 5
Genes (1593): ZNF652, ASB16, FGF1, KLF17, PRPH2, CCDC92, AUH, PEBP4, UBN1, SPINK4, SLC37A1, RHAG, GNG3, CBY1, ZNF773, SLC10A4, KLK3, TCN1, PTPN5, ASPDH, GALNT9, GAPDHS, MYH7, QRICH1, IL24, PHEX, SEMA6D, COL26A1, SH3BP5, TUBA3D, CHCHD4, APOBEC2, SZRD1, TRPC7, SLC38A11, GATA4, TK1, PARG, FBXW10, KGD4, TGM4, CTDSPL2, SLC22A11, DUOXA2, SLC6A5, LBHD1, LBR, GRHL2, CDH10, MAP3K7, TNFRSF11B, ITIH6, PGM3, PRDM14, TMPRSS9, PREPL, LRP11, PSORS1C2, SLC6A7, ARHGAP24, CHST13, NOS1, PLD5, AP1M1, WNT3A, PPIE, GP2, BHMT, MRPS16, TCF24, SRGAP2B, ACTL6B, UTP20, STK35, TTR, VAMP1, ZNF331, CCDC33, ZNF350, KDM4B, NUDCD2, CLDN20, RTN1, PIGV, NUP210L, PTPRR, PRR5-ARHGAP8, FOXO1, ZNF44, MYL12A, GDF5, ZNF417, ENTREP2, ADAM7, FNDC1, DEPP1, RPRD2, PLAAT5, RBFOX1, RIMS4, JARID2, CD300LF, GBP6, CNTNAP2, KCNK12, NKTR, ARG2, TMEM266, TIMCC, ZNF560, XCR1, CRHR2, TBX15, RPIA, ABITRAM, CCDC28A, ZBTB41, DCSTAMP, MIMS2, DAND5, AFF2, POLR3H, KRT72, ADAMTS9, MTPN, GLIPR1, FCRLB, RBAK-RBAKDN, SLC24A1, PPA2, PIP4P1, RECQL4, LIPI, GAST, HEMK2, PAGE4, ETV4, HSPE1-MOB4, MYPN, ARHGAP31, NXN, DHRS12, MXRA8, BOC, ITPK1, RASGEF1C, CETP, RAPSN, SLC46A2, ZFP30, IMMP1L, CACYBP, AJAP1, WNK3, SYNPO2L, CAMK2N2, PRSS37, RTRAF, LBX2, RCE1, EIF2A, UBE2N, ZYX, ZNF174, MLC1, CBFB, SLC13A2, CHAC2, SLC6A1, ZNF785, GLS2, ZMAT3, PCSK1, N4BP2, DPP10, CELF4, CERS5, EPN3, RGPD2, INSYN2B, NMU, MYH8, GNG13, ERVV-2, CPNE4, CACNG2, C6orf15, RSF1, COPG2, VSTM5, ZFC3H1, CHD5, ST7, HYCC2, BBS1, CLCN1, SRMS, ANKRD18A, CSNK1G1, CLCNKB, TACR1, PAQR6, RTN4RL2, BBS5, GNMT, KCNJ13, BCAS4, MFSD12, WDR24, RUMY1, VANGL2, ENTHD1, CDH2, LY6K, ACYP1, PRPF40B, TRIM31, SRARP, RALGPS1, P2RX3, ISM1, HCN4, KLK7, OLFM3, ZNF124, HRG, CFHR5, MUC21, CCDC181, KLF3, ITIH2, SPATA12, CUX2, TOMM20L, KLK5, SGMS1, KRT84, CNTN6, HELZ, ZNF737, ETV3L, ST8SIA6, ZNF622, ELOC, SMIM14, ZNF543, C1QTNF3, CPN1, GNAS, DNM3, TAB1, ACSM1, MITF, FOXB1, ADAM12, GNPTG, LOXL2, ACP3, DRC9, MMP16, ANKRD12, PTN, PCSK2, GAS2L2, USP20, GLA, CD200R1, HSD17B12, AFG3L2, GCC1, CKMT2, PFN1, ABCC12, CAPN9, USP6, ASXL3, RGPD4, NUP210, IQSEC3, GPM6B, CCDC127, APCDD1L, TSPAN9, PABPC4, SLC16A6, PDGFC, CASQ2, ARL13A, RAET1G, WNT2B, ZCCHC17, LYPD2, TMEM132C, TTYH3, SLC25A15, NRN1, ZNF747, SHISAL1, NR5A1, ARHGAP39, GPRIN1, NSF, GUCA2B, ATP2B2, TMPRSS5, KCNJ4, PPP1R11, GABRG2, ASB5, PADI6, KLHL36, POU5F1, STAB2, SFT2D1, MSRB3, LYG2, NOC3L, ALOXE3, DDX10, PIAS2, KLHL6, REDIC1, CIB4, RAB12, CHRM5, PLG, PKD1L1, PEX12, CLEC4G, INSYN2A, WFDC8, LRFN1, GDF3, QKI, KAT5, MUCL3, CST6, CMSS1, RBPMS, SCUBE1, MAPKAPK3, THOC6, CYTH4, ACSL3, PCOLCE2, KRT39, ADAM18, CACNA1I, PRKCQ, DRC2, SRL, ADGRG5, DTNB, CPAMD8, SFRP5, AOX1, TEX26, NME8, TCAF1, TMEM207, ARMC2, SNCB, SPATA2, SLC8A2, DNAI4, HNF1B, SMCO3, ATF4, COL11A2, NOCT, ZNF8, CA9, GNA14, CCL26, HUNK, STEAP1B, ADAMTS12, ERCC8, GCK, CLPB, NGB, PNMA6A, TLL1, BTN1A1, ARLN, ZNF460, PASD1, ZFP3, RERG, RTN4R, PGC, PI4K2A, POMK, DENND5A, ADCYAP1R1, SLC25A26, ACSBG1, NR1D1, FMR1NB, OMD, ELN, GRIA4, YY1, RAB33B, NCR2, CYP2A6, CCL22, SUSD5, BPIFB4, ATG16L1, SVOPL, MS4A12, LUZP4, FBN3, COX8C, POU2F1, MGAT5B, FIBCD1, KCNC2, ANKRD45, CPSF3, SULT1B1, MATN3, ARPC4-TTLL3, ZBTB26, FAM184B, METTL13, COL24A1, MSRB2, CC2D2B, LURAP1, PATE4, EXOSC7, CNMD, KLC3, CERS3, CRABP2, PLAC1, CKM, CRYBB3, DOCK2, KCNT1, NT5C, SLIT1, LPCAT4, PLPP3, MMD2, F8, XKR7, NPTX2, SLC23A1, AVEN, ATP6V0E1, PNPO, SPATA45, TRABD2B, SCAI, LRRC66, RIMS1, CATSPERE, ACMSD, KPNA4, LRFN5, VIT, IDI2, C11orf87, SYNE2, DPYSL3, SPON1, GLP2R, ADPGK, AQP4, RORB, DPP6, KCNH1, DLG2, CACNG7, NDST4, KRT76, KCNK3, ABLIM2, RYR3, BLOC1S5, BEST1, LRRC19, KPNA1, CYP11A1, EGFL6, IL37, HNRNPL, VCX, MUC22, HAX1, PELI1, TRPM6, GPKOW, IBSP, LYSMD1, TYR, CIRSR, HTR2B, EYS, TONSL, HSDL2, PCYT1B, LIPE, USH2A, IDE, AMPH, ADGB, SULT2A1, SCGN, TRPC5, ZFAND3, PPARD, NAA11, MMD, WDR82, HNF4A, CSRNP2, NRDC, KCNJ6, OTOP3, SLC24A4, PKD1L3, CLDN2, PLPPR5, ADGRA3, EIF4ENIF1, THRA, DCP2, TLDC2, TM6SF1, FAM124A, ATP5MF-PTCD1, LSR, TNN, SUGCT, CFAP52, NPTX1, ENDOD1, MUC4, SYT14, NRAS, SYNPR, KCNH3, APOM, EPB42, NDUFA3, CRTAC1, MADCAM1, AP3S1, PIGK, FSTL5, AMBP, NWD1, NXPE1, EMB, SLC2A14, CCDC178, PACSIN1, SEMA4G, RFX4, FBXO36, FAM3D, CA11, PTGFRN, MRPS30, EN2, CELA2A, CTNND2, ZPBP, RUMY4, DPF1, FGF17, ALAS2, AKT1S1, TVP23A, HEMGN, ALX4, FGFBP2, ANKRD27, SYT2, TMEM204, ZNF557, BPIFB1, RNF182, EPYC, HNRNPDL, SH2D4A, THBS4, SPATS1, TRH, SERF2, CD4, SYAP1, TMOD1, TET1, RNF175, PKHD1L1, CCDC85A, KRT34, CACNA2D2, MED29, PPID, SYNM, METTL27, UGT2B28, CYP3A4, CDC20B, VAT1L, TAGLN, SLC22A10, WDR41, RPGRIP1, NUDCD3, LRRC37A, ADORA2B, QSOX2, IGSF22, EXT1, TAC4, SIX4, CARF, SLC27A4, SLC13A4, DEGS2, ZNF891, SDF4, SLC10A1, CARD18, CTRB1, WASHC3, CYP2C18, SARNP, DPF2, PXDC1, OGN, TAT, SULT1E1, NANS, CDCA7L, POMGNT2, ZBTB20, RELB, ATP8A2, TCF4, MYLK3, GALNT2, PI4KA, ADAMTS20, IKBKG, TPTE, CAPZA1, SLC7A14, IQGAP2, CYP2C19, SYT16, EVX1, AIPL1, ARHGAP10, GNAT3, ISL1, ATPSCKMT, KHDRBS2, SOX7, DSG4, UFSP2, PSCA, LDHAL6A, MAN2B2, MGAM2, PYY, ANKFN1, ESYT2, SLC30A10, ACP4, CILP, CA3, CT55, PSD4, TMEM232, PCSK6, CLVS1, ZNF250, ZNF709, KCNJ5, GAP43, CREB3, VSX2, MPP4, ST6GALNAC1, ZNF536, CFAP58, NOP10, NOX1, CNTN1, LAMP5, TAFAZZIN, PLCZ1, TFAP2E, STK32B, FAT3, SIRAL1, MSI1, PPEF2, OTOA, CACNA2D4, PPM1E, SPSB4, BCL10, DUOX1, NPHS2, PIK3C2B, WDR83OS, KLHL1, ZNRF3, SCN8A, CFAP100, ZNF547, ANXA10, POU1F1, PRAP1, GPR20, KLF16, DNAL1, GPX8, SYT9, KRT85, SLC39A10, TMC7, ZNF672, HEATR4, CCDC146, SEL1L2, GALP, SLC9B1, CRLS1, APOH, IL4I1, ABCA13, TSLIG2, HSD3B1, COL17A1, RBIS, TNNI3K, RIMS3, ITGAD, TRIM44, ACTN3, ZNHIT6, ASB14, GK, HTR6, NPC2, HPR, NT5C1A, LAMA1, KRT33A, RNF38, RBP5, UBE2A, GUCA1A, KNG1, SARS1, ENOX1, ARHGEF39, CLEC4C, WWP2, MAPK10, ANGPTL3, TNFSF18, PXT1, TMEM128, CHST4, ADAM20, CRYBB1, AKAP14, TRAF6, KLHL11, KLHDC8A, SCN3A, DOP1A, SV2C, TIA1, RIN3, FAAH2, TMED1, GCDH, PRRT3, VPS13B, DGKH, TSPAN32, SEMA3E, TRIM8, GOLT1B, LRRC55, VAX1, ZNF99, SAMD5, NCOA5, ELMO2, ADRA1D, ZNF786, CSPG4, ARHGDIG, ZNF816-ZNF321P, KCNIP4, ITGA11, OLAH, MLIP, TKTL1, SEZ6L, DSC3, SLA, VASN, MAPK8IP2, KCNK9, HS3ST6, LEFTY2, CMTM2, CORIN, G6PC1, ZNF878, SH3PXD2A, CEP128, SERHL2, PLEKHA5, LRRC17, ZNF764, FUT9, DGAT2L6, CA1, SRPX2, TIMM17A, VSIG8, CFC1, ENG, KIF21B, NXPH4, ZNF578, MYH1, VTI1A, RXFP2, PDZRN4, NACC1, OTUD7A, PROC, PHF21B, FZD4, ZNF670, EMX1, SCRG1, ATP2B3, NR0B2, NTAN1, PCP4L1, TMEM132B, B3GAT1, COX20, TRIM4, TSPAN10, ADCY10, GGN, HOXB3, MAZ, MB21D2, TMED6, AP2S1, IGSF23, CEMIP, RBFOX3, IMPG2, SPINK1, OPRD1, DLGAP4, UBE2R2, WDR49, ZNF480, STXBP5L, POU6F2, TRARG1, NTSR1, POPDC3, LMF1, ZNF26, TECRL, TTLL11, SPATA6, ZKSCAN3, INSL6, APOA4, ATP6V1C2, TM4SF20, LRRC49, BLOC1S2, C1orf146, SYN2, UBE2E3, EXOSC9, HCN2, DESI2, ACTN4, SHC4, SNAI3, ZNF132, ARL2BP, CHSY3, PLPPR1, SNX5, SUN3, SPSB1, GZMM, VEPH1, BASP1, TRIM15, NPPA, TEX29, TSNAXIP1, ACP7, FOXI3, LPXN, SLC22A16, KRT71, C15orf40, PTPRQ, SENP3, TRA2A, ARHGAP23, C17orf78, MGMT, MYH11, PROSER2, AFG1L, MACROD1, RPH3AL, FOXR1, SLC17A3, SP7, SETD3, NINJ2, ADAD1, ZPBP2, C3orf62, ASB11, LIX1, DMRT3, MACROH2A2, ZNF420, CHST11, PPP2R2C, ERMAP, ISX, FOXN1, MAP6D1, GFRA2, SAMD1, PRKX, OLFML1, HEPHL1, HIBADH, OPN3, PROX2, NSG2, SOFU1, LIN28B, GOLGA6A, NPIPB6, ZBTB7A, TMEFF2, ARHGAP21, TSPO2, PRSS48, SERPINE3, CNIH2, ZSWIM1, SRPK3, PDE3B, CTNS, DSCAML1, STK17A, ILRUN, LPAR2, CA10, CPLX2, UPP1, CNGB3, SMIM5, EIF2S3, GDE1, ATP2C2, GFM1, PIAS4, CCDC43, USP34, PRG4, SEC14L3, ATP1B3, MOB3B, VCL, MT1M, PLET1, GRIP1, SCO1, MORC1, CYFIP1, TRMT13, CHADL, MRTO4, CCR1, AKR1D1, SYNE1, AQP2, SERPINF1, HAS1, MYH2, CCDC170, MPHOSPH6, ZMAT4, CHRNE, CACNA1S, TMPRSS11F, WNT7B, ATCAY, ENTPD1, SHROOM2, RUNDC3B, KRT36, TBC1D22A, NBEAL1, AIRE, TDRD6, ADARB2, TRPC3, MMEL1, PODNL1, PRR29, TMEM82, IGSF6, IFT46, SYT15, LHFPL4, ZC3H10, KIAA1549L, APOBEC1, GARIN5B, GRK4, DIAPH3, KAT8, IZUMO2, RNF113B, SLX9, CXCL11, IPPK, FARS2, TOR3A, CYP17A1, TBX10, KCNN1, ITPR1, TBC1D24, SYNE4, FMO5, CPTP, SCN10A, CBLN4, GEMIN4, ZBTB37, RBM46, CCL15, TNRC6A, SLC30A3, GNAZ, OAF, PLXNA4, FAM227B, GCHFR, LYST, GNRH2, SNAP91, PPP1R14D, TBC1D5, ADGRV1, PDGFD, DCLRE1C, SLC22A4, ASH1L, ETNPPL, DNAJC15, ZNF587, RAB3GAP2, KIFAP3, ZNF710, FREM3, PDILT, ZC3H12C, CCDC183, ELSPBP1, PEX5L, TMEM39A, FPR2, THEM5, CCDC144A, NRTN, KIF5C, GPATCH1, IFT140, IGLON5, PLPPR3, FAM135B, SLC35G2, ELMOD3, TTLL8, C16orf96, ZNF527, PCF11, HMOX1, GAB2, ONECUT3, MMP20, PEPD, ZNF483, GXYLT2, AMER1, SPIC, ZFYVE21, DNAH7, TPD52L2, GDPD2, UBN2, UBQLN4, CASQ1, ARSG, CACNG3, PLCD4, ALOX12, SGCD, RIPPLY3, NDUFB3, SKIDA1, RERE, TACR2, TXNRD2, SLX4IP, SLC6A11, CBX2, C1orf94, F2, ALDOB, B3GNT9, PRR35, CXCL10, NUDT19, GID4, HOXB8, RLBP1, PSORS1C1, EDC3, SLC30A4, KRABD1, MYBPC1, BCAN, CX3CR1, INO80E, MARCHF4, COPS9, GREM2, SLC6A2, SCN2B, TRAF3IP3, CALB2, NR1H4, MIA3, DLGAP1, KCNJ9, RALYL, MGAT3, SPTLC3, FLRT1, RASSF5, PRH2, OMG, RPL22L1, GNG7, CD5L, RFX6, GDF10, IL17B, IGF2BP3, CENATAC, IFI27L2, FIZ1, RUNDC1, KCTD13, RMDN2, TRIM41, ETFBKMT, CPEB1, LRRC4C, ANO4, DOCK6, ZNF407, UNK, CLTRN, FOXA3, CA5A, PPP1R18, PTX3, NPIPA7, TMEM72, RBMS3, CCDC152, DLK2, APOL5, DNAH8, NRG2, TBX20, BCAM, GSG1L, HS1BP3, C11orf68, GRIA1, CDH9, KISS1, VGLL1, DAZAP2, GLIS3, CACNB2, TSPAN2, TCF7L1, SERTM1, KRT77, KRR1, YIPF5, PRSS3, MAPKAPK2, CACTIN, SPATA21, CD27, TULP4, CFAP45, MCEMP1, CHST8, SLC9A4, KCTD5, FNDC7, AMBN, KCNQ1, SDC2, CCDC59, VWA3B, SNCA, COLEC11, ADPRHL1, VSIR, GUCY2C, GABARAP, CD96, CCKBR, A1CF, FGD1, NDUFV1, GDAP1L1, GRM1, GC, TADA2B, STX16, SCX, CADM2, SLC26A3, FBXL5, EMSY, RANBP3L, SCGB1A1, SACK1H, ZNF728, MLLT11, DPT, RAG1, GPM6A, MED15, TMEM41B, ZUP1, CHRNB3, AGAP2, CCDC169-SOHLH2, PODXL, EXOC4, WBP1L, MSMB, PGAM2, TP53RK, GNB1L, SEC24C, NT5DC1, WRNIP1, PBXIP1, GRHL3, ASIC2, PDE2A, METTL24, CAMKV, FAM216A, IGBP1, DNAH3, CACNA1H, JMJD7-PLA2G4B, CIDEA, CFAP73, FSTL3, AMBRA1, SLC25A3, ANO3, GFAP, TUFT1, LCTL, CD163L1, CPOX, SNW1, RMC1, PRSS38, HAO2, SMCO1, CAND2, APOBEC3B, ZFPM2, GRIK3, PYGO2, MBNL1, CLIC2, SLC51B, ADAP1, ATG10, CEP85L, MS4A2, ZNF200, PAIP2, NWD2, SCG3, ANKLE1, NOL4, NANP, TMEM117, RNASEH2C, SERTAD2, ASTN1, LEMD2, HDDC3, IQUB, CACNA1G, LRRC75B, TTC36, DPYSL5, APOC3, ABCA10, EPHX1, REG4, TSR2, AFP, CIZ1, PTCHD3, DND1, RUNX1T1, ADH4, SPINK5, ANGPT4, KRT27, SLC25A53, UBTD1, CCDC50, PLPP1, THEM4, SLCO5A1, GRB2, XCL2, AXDND1, UBE2F, NAALAD2, ZNF475, DLC1, TRIP4, UNC45B, CBR3, SLC26A5, CMA1, TATDN2, NFE2L3, BMP8A, RNGTT, NAP1L4, PRICKLE1, CELA3B, RBCK1, CFAP77, LIN28A, SSPN, SLC30A8, FOXO3, ZNF202, WDR55, SIGLEC15, RASAL2, BLK, DUSP11, SLC15A1, CA14, YRDC, CCDC62, VPS13C, TMPRSS15, ZNF383, CABP7, ZNF526, EVI2A, CELA3A, SOSTDC1, NLRP8, GLRA1, XK, ARHGAP30, PLAC8L1, ART3, NLRP10, IDUA, SRSF4, CES5A, ATAD3A, ZNF213, NT5E, NPRL3, HOXA13, ZNF616, TNFRSF10C, NLGN4X, LXN, TGFB3, WDR4, KIAA1210, PLEKHM3, APOB, NUTM1, TMEM132E, NCBP1, MUC5B, C10orf105, AQP9, SPACDR, VWCE, MLANA, AIFM1, OTUB2, SLC25A16, PLXNC1, GRAP2, CSTF3, SMIM13, FGF14, RBP2, SRD5A2, FBXO3, PBX3, TMEM70, ADGRE3, DKK2, FBP2, RHOXF2, NME9, NRGN, AKNAD1, NOP16, GUCY1A2, SLC1A6, SUSD6, C1QTNF12, FGF18, MIPEP, FMO1, RHCE, TAFA4, RNF34, CREB3L3, PROZ, FABP1, THAP10, RAB2B, HSD17B13, NOL6, ZEB1, SMG6, TBX5, PLN, CASZ1, C1orf105, MEP1A, SAT2, FGF22, VEGFC, RFTN1, CATSPER3, FAM53B, ZRANB3, TMC3, PRRX2, C12orf60, APOLD1, GTSF1, GPR34, SRR, EFCAB3, TRIM62, SPINK7, THOC7, EIPR1, CFAP95, TIMP1, INPP4B, SLC36A1, ARL6IP6, SLC7A10, COA3, RPS6KC1, F2RL2, PLGLB2, GJA3, GRM4, PEX13, PLAC9, LYPD6, MUSK, KRT25, GSDMB, SLC8A1, TMEM223, PDZD9, PRSS57, CCDC6, ITGA7, VSTM2B, AMY2B, DHH, AKR7A3, SLC6A3, OPN1SW, CXCL13, IBA57, C2orf15, PDE8B, ALKBH8, GABPB1, ITGBL1, LGR6, SLC39A12, LIN7A, MTMR7, POLR3C, SLFN5, ADH1A, CDH8, KANK3, RGS22, NUDT11, SH3GL3, SPMIP2, ADAMTS19, CLHC1, MUC15, MAK, CCL24, HSD17B3, CHRNA3, MYOZ2, NLRP12, PINK1, NLRP9, PPEF1, GARIN6, NOS3, SLC9C2, B3GNT2, COL9A3, DST, LAMB4, FAM110B, STAC2, RBM15, MXRA5, OPRM1, WNT7A, TICAM1, CALB1, UBAP2, CCDC60, CCN5

Column: 42003_2022_3796_MOESM8_ESM.xlsx-Supplementary_Data_5B-Supplementary_Data_5B_Similar_to_Supplementary_Data_5A_for_cancerous_pre-cancerous_cells_see_Methods_for_more_details
Caption: in at least one of the 11 cancers types that we analysed (Supplementary Data **5a**)  Supplementary Data 5
Genes (292): MAP4K3, KRT77, CT55, ACP4, FBXW7, USP47, CHST4, CKM, ABCC11, GTSF1, APOB, SLC30A8, ZNF747, SHOC1, NAALAD2, MED23, SCX, SDC2, DKK2, NT5E, ALX4, HEPHL1, RBAK-RBAKDN, RASA4, PDGFC, CFAP61, SLC8A1, SACK1E, MGAM2, GSG1L, INHBC, KRT76, DMRT1, FGF14, GON7, CNTN6, NTRK1, INSL5, CACNG2, NLRP10, GLT8D2, HCN4, GLP1R, PRSS48, WNK3, LRRC19, DCPS, CELF5, CCN6, SHISAL1, LCTL, PKD1L3, EPC2, TRIM37, TTLL8, UCMA, CHRNA3, CTPS2, SLC17A8, PPM1E, EFCAB3, GNG2, VEGFC, SCUBE3, SRPK3, CCDC144A, LRRC17, VWC2L, KLB, CDH8, CFAP100, TNFSF18, SCN5A, C8orf88, ARSG, SLC13A5, PAX2, LYG2, XAGE3, DPH6, RALA, TAFA4, ASB14, BLOC1S2, MYH2, GRIN3B, SV2C, PIANP, CRYGS, CCN5, FMR1NB, NLRP4, TXNRD2, C17orf78, MYH1, DDAH1, BRINP1, TMEM117, TNN, RASL11B, PCP4L1, KCNK10, MYL10, EYS, TEX11, PTPN11, CRISP2, RALGPS1, MRPS35, OCIAD1, PLAAT5, SLC22A25, GPR15LG, TRPC5, PTPRN, LEP, RBP3, ZKSCAN3, FAM153A, NBEAL1, TTN, BLMH, AADACL3, GLS2, SIK2, TFAP2D, ARFGEF1, SLC51B, AVEN, ZNF138, URAD, TMEM232, ALOXE3, CD80, C1orf105, DSG4, SYNE2, VWA3A, TMPRSS9, NUBP1, CKMT2, TCF4, DBH, SLC27A5, ABCG5, TMPRSS11F, RNGTT, PDE5A, USP6, KLHL14, KCNK12, DPPA4, MASP2, P2RX3, GYS2, LHPP, TSC22D1, ZNF267, KIF13A, PI4KA, PCSK1, IL17B, ACMSD, NEK7, CXorf65, BRI3BP, CACNG7, FAIM2, DUSP26, KCNH1, C12orf60, PEPD, ATAD5, RGS21, CES5A, WDR70, MYH3, FCMR, SSBP2, KPNA4, CHST9, CDX2, TRARG1, TUBA3D, FAT2, TVP23A, USP39, DNAJC5, CTNND2, VPS13B, FUT9, GDAP1L1, KLRG2, UPK2, ADARB2, CDYL, MRAS, ZNF407, LHFPL5, RYBP, NR1I3, SEC22A, ABCC12, STEAP1B, CHD7, ACSM1, TLCD3B, HDDC3, EMILIN1, GUCY1A2, ZFAND3, GFI1B, SLC22A10, IQGAP2, GAD2, OMG, CPNE4, PCOLCE, TEX13B, GNG13, NT5C1A, POMK, TBC1D3B, CRX, SPATA16, STAR, ZNF417, KLF7, FAM110B, UTP20, SKAP2, ME2, MYH8, CNTNAP2, ST6GALNAC5, RPH3A, SHC4, ADORA2A, ZNRF3, SF3A1, NPPA, CCL24, NTAN1, FARSB, MEP1B, C2orf15, GLRA1, CYP3A7-CYP3A51P, TEC, FZD5, FILIP1L, LAMA1, PEBP4, CUL3, MSRB3, DPEP3, ASGR1, KHDRBS2, ARHGAP23, SLC45A2, SEC14L3, ANKDD1A, LDHAL6A, CEP85L, SERPINF1, MLC1, UBE2E3, SPATA12, AJAP1, LRRTM3, SPATA21, GIP, OTOP3, NXPE1, CEACAM6, MAP2, CDK12, RTF2, DDX10, DCTN5, TMED6, NT5DC1, ETFBKMT, MAML1, GLI3, INSL6, PPEF2, AGFG1, FOXO1, RASA4B, CRADD, LYZL1

Column: 42003_2022_3796_MOESM8_ESM.xlsx-Supplementary_Data_5B-Unnamed_1
Caption: in at least one of the 11 cancers types that we analysed (Supplementary Data **5a**)  Supplementary Data 5
Genes (293): NXPE1, NEK7, SSBP2, SPATA21, SKAP2, NLRP4, RGS21, CFAP61, AGFG1, DBH, UCMA, DCPS, SLC30A8, CXorf65, ME2, NLRP10, RALGPS1, VEGFC, SCX, ZNF407, CTNND2, PCSK1, TMEM117, XAGE3, DDX10, TLCD3B, FAM110B, TBC1D3B, TUBA3D, TXNRD2, TMPRSS9, ALOXE3, CDK12, CHST9, ZKSCAN3, STEAP1B, MRPS35, CEACAM6, NTRK1, ARSG, PEBP4, GDAP1L1, CUL3, CKMT2, AVEN, WNK3, RALA, RTF2, SLC8A1, USP47, RBP3, GTSF1, KHDRBS2, FMR1NB, CCL24, TFAP2D, SHOC1, NT5C1A, VWC2L, KLRG2, CCN5, MGAM2, ZNRF3, GNG13, NPPA, CD80, DCTN5, NR1I3, TVP23A, PI4KA, ABCC12, PPM1E, FARSB, LYG2, TRARG1, ETFBKMT, CPNE4, STAR, HDDC3, SCUBE3, TTLL8, CEP85L, FAT2, KIF13A, SV2C, TNN, GLRA1, TRIM37, UBE2E3, GLI3, LAMA1, DPEP3, USP39, GLP1R, MLC1, ACSM1, GFI1B, KCNK10, FAIM2, ARFGEF1, C17orf78, PKD1L3, PRSS48, IQGAP2, TMEM232, ZFAND3, OCIAD1, TNFSF18, ACP4, CFAP100, CDX2, ZNF138, ABCC11, ZNF417, POMK, ZNF475, UPK2, GNG2, WDR70, FILIP1L, PIANP, C1orf105, PCOLCE, KLF7, GPR15LG, KCNK12, DPH6, BRI3BP, SYNE2, RBAK-RBAKDN, KCNH1, ADORA2A, C12orf60, TMPRSS11F, VWA3A, GAD2, CACNG7, AADACL3, PAX2, RASL11B, MSRB3, FAM153A, SLC13A5, RNGTT, C2orf15, EFCAB3, NUBP1, KRT76, DKK2, AJAP1, SACK1E, RPH3A, IL17B, USP6, TTN, CHD7, TAFA4, SLC51B, DUSP26, CDYL, FZD5, GIP, CRADD, SERPINF1, PTPRN, FCMR, NAALAD2, INHBC, SRPK3, CYP3A7-CYP3A51P, CES5A, CT55, PDE5A, SEC14L3, PCP4L1, UTP20, PTPN11, SHISAL1, HEPHL1, RASA4B, LCTL, DMRT1, LRRC19, BLOC1S2, RASA4, ATAD5, P2RX3, LEP, SLC17A8, MYH1, CKM, FGF14, PDGFC, LYZL1, MAP2, SLC22A25, FUT9, KPNA4, ABCG5, FOXO1, TEX13B, APOB, LHFPL5, PPEF2, SDC2, BRINP1, CRYGS, CRISP2, CCDC144A, LHPP, TSC22D1, ASB14, ADARB2, EYS, CCN6, ANKDD1A, OTOP3, CHRNA3, INSL6, NTAN1, CACNG2, MED23, ST6GALNAC5, CELF5, OMG, CHST4, URAD, SCN5A, TRPC5, NBEAL1, CNTNAP2, HCN4, NT5DC1, GUCY1A2, MAP4K3, VPS13B, MYL10, CTPS2, DDAH1, TMED6, SLC45A2, DNAJC5, PEPD, CNTN6, MYH2, TEC, TEX11, GRIN3B, MASP2, ZNF747, LDHAL6A, BLMH, MAML1, KRT77, ZNF267, SEC22A, ACMSD, CDH8, SHC4, EPC2, PLAAT5, KLHL14, INSL5, SPATA12, C8orf88, SLC27A5, ARHGAP23, ASGR1, LRRC17, SLC22A10, MYH3, LRRTM3, SF3A1, NT5E, DPPA4, GSG1L, GLS2, MYH8, MEP1B, ALX4, GON7, EMILIN1, MRAS, RYBP, TCF4, SIK2, CRX, GYS2, SPATA16, KLB, FBXW7, GLT8D2, DSG4
